Gene lists read by software from the paper's tables and supplementary files (Rummagene). Names were converted to human gene symbols, whatever the organism studied; row order is not kept.

Genes (21): ACTA1, ACTB, ACTC1, FGA, GRN, HP, HSPA1A, HSPA1B, HSPA5, HSPA8, HSPA9, ITGAD, ITGAL, ITGAM, ITGAX, ITGB2, LTF, QSOX1, S100A9, SCN2A, STOM
Column: Table_2.docx-0-Gene
Caption: Supplementary Table S1 , and 260 proteins were identified as interacting with CD18 ( **Supplementary Table S2**)  Click here for additional data file

Genes (27): A2M, ARF1, ARF3, ARF4, C3, CFI, CFL1, CRISP3, DIS3L, DMBT1, ENO1, FBXO48, H2AC25, HMGB2, IGLL1, ITGB8, MYH14, OLFM4, PFN1, PRTN3, RALBP1, RHOG, SEMA6B, SERPINB4, TLN1, VWF, YWHAQ
Column: Table_2.docx-2-Gene
Caption: Supplementary Table S1 , and 260 proteins were identified as interacting with CD18 ( **Supplementary Table S2**)  Click here for additional data file

Genes (24): ADGRV1, AMPD2, ANXA2, BRCA1, BRPF1, BRPF3, CFAP210, COL17A1, CYBA, DCK, DMRT2, DOP1A, ELANE, GEN1, H4C9, KIF17, LBR, LDHB, LRP2, SEMA6B, SYNE1, TGIF1, URB1, URI1
Column: Table_2.docx-3-Gene
Caption: Supplementary Table S1 , and 260 proteins were identified as interacting with CD18 ( **Supplementary Table S2**)  Click here for additional data file

Genes (23): ANKRD42, BEST3, DAB2, FLYWCH1, GPC5, KLHL11, LRP1, MYO18A, NID2, OPLAH, PDE5A, PRKRIP1, RANBP9, RIPOR2, SHANK1, SLAIN2, SLC35D3, TRIM67, TXNDC9, VPREB1, WDR13, ZC3H3, ZNF207
Column: Table_2.docx-4-Gene
Caption: Supplementary Table S1 , and 260 proteins were identified as interacting with CD18 ( **Supplementary Table S2**)  Click here for additional data file

Genes (19): CAP1, EEF1A1, EEF1A2, EPG5, GPANK1, GPR137C, ITPRIP, KMT2C, MUC5B, MYL6, MYO5A, NPR1, NSD1, NXPE2, NXPE4, PTAR1, RPL35, SDS, ZW10
Column: Table_2.docx-5-Gene
Caption: Supplementary Table S1 , and 260 proteins were identified as interacting with CD18 ( **Supplementary Table S2**)  Click here for additional data file

Genes (21): ALDH18A1, BASP1, CC2D1B, CD9, CHGB, IL6, IQGAP1, KIF2B, LMNB1, MDN1, MEX3A, MRTFB, MTPAP, PAX2, RPL7, SSB, SYNJ1, TIAM2, TPD52L1, UQCRC2, ZC3H13
Column: Table_2.docx-6-Gene
Caption: Supplementary Table S1 , and 260 proteins were identified as interacting with CD18 ( **Supplementary Table S2**)  Click here for additional data file

Genes (24): AK8, AP3B1, CARS1, CEP131, CSN2, CTRC, DAP, ENPEP, FUS, HLF, HNRNPK, IL4, KLHL9, MAPRE2, PAMR1, PDCL, PSMD3, RAB7B, REEP5, SEC14L2, SNRPD3, TTLL12, UBD, WTAP
Column: Table_2.docx-7-Gene
Caption: Supplementary Table S1 , and 260 proteins were identified as interacting with CD18 ( **Supplementary Table S2**)  Click here for additional data file

Genes (13): CFAP97, DOK7, LCP1, LMBR1, MNMIP1, NSFL1C, PALM2AKAP2, PHB1, RSPH9, SAFB2, SUPV3L1, TMPRSS11A, UGT2A2
Column: Table_2.docx-8-Gene
Caption: Supplementary Table S1 , and 260 proteins were identified as interacting with CD18 ( **Supplementary Table S2**)  Click here for additional data file

Genes (16): ACTG1, FGA, GRN, HBB, HSPA1B, HSPA5, HSPA8, HSPA9, ITGAM, ITGB2, LTF, MYL12B, QSOX1, S100A8, S100A9, SCN2A
Column: Table_1.docx-0-Gene
Caption: shotgun analysis. A total of 210 proteins were identified as interacting with CD11b ( **Supplementary Table S1**)  Click here for additional data file

Genes (14): DEFB4A, DSP, GAPDH, H1-2, H2BC14, HP, HSPA1L, MYL6, PF4, PGLYRP1, S100A12, SERPINB1, STOM, TRIM21
Column: Table_1.docx-1-Gene
Caption: shotgun analysis. A total of 210 proteins were identified as interacting with CD11b ( **Supplementary Table S1**)  Click here for additional data file

Genes (25): AHSG, APOA1, ATP2A3, ATP5F1B, CD79B, CFI, CFL1, DSG1, EEF1A1, H1-10, HCFC1R1, HMGB2, HSPB1, IGLL1, ITGAL, JUP, LRP2, PHB1, PKM, PRTN3, RAC2, RNASE2, RPS19, SUB1, TF
Column: Table_1.docx-2-Gene
Caption: shotgun analysis. A total of 210 proteins were identified as interacting with CD11b ( **Supplementary Table S1**)  Click here for additional data file

Genes (20): AK8, ALDH18A1, BRPF1, C4A, CCNL1, CDRT4, DEFB1, DYNC2LI1, EWSR1, FABP5, FCER1A, FLG2, H2AC14, LYZ, MAST3, METTL3, MEX3A, NXPE4, PPBP, RPL22
Column: Table_1.docx-3-Gene
Caption: shotgun analysis. A total of 210 proteins were identified as interacting with CD11b ( **Supplementary Table S1**)  Click here for additional data file

Genes (24): AP4S1, ARHGAP23, ARHGAP28, ASXL2, CASP7, CLIC4, CYLC1, DDHD1, DNAH3, EVC, GHR, INTU, MAP1S, OPLAH, RAN, REEP5, RPL10, SDS, SLC4A2, TTLL12, TUBB1, TUSC1, VPREB1, VRTN
Column: Table_1.docx-4-Gene
Caption: shotgun analysis. A total of 210 proteins were identified as interacting with CD11b ( **Supplementary Table S1**)  Click here for additional data file

Genes (17): ATP5F1A, CTR9, EIF3A, ELAPOR2, FOXP4, FUS, HSP90AB1, KIF3C, MAP2K5, NEXN, PTCD2, R3HDML, RETN, RPL35, SERPINA1, TMEM198, YWHAH
Column: Table_1.docx-5-Gene
Caption: shotgun analysis. A total of 210 proteins were identified as interacting with CD11b ( **Supplementary Table S1**)  Click here for additional data file

Genes (26): A2M, ALOX5AP, AMDHD2, C4A, CADPS, CLCN7, CRISP3, DNAH11, ENO1, ENO2, ENO3, GRPEL1, HMGB1, NT5C3B, PRNP, RNGTT, RPL3L, RPS14, RPS4X, SERPING1, SPRR2A, THBS1, UBA52, UBB, UBC, VPS37A
Column: Table_1.docx-6-Gene
Caption: shotgun analysis. A total of 210 proteins were identified as interacting with CD11b ( **Supplementary Table S1**)  Click here for additional data file

Genes (28): ABLIM1, ADGRV1, BARHL1, CCDC25, CDK18, CLCN6, DCK, DMBT1, DMXL2, DNAH10, ENC1, EXTL3, GUCY2F, HLTF, KLHL25, KLHL34, LBR, LEKR1, LMNB1, MUC5AC, PAX2, RAB7B, RANBP9, RPL31, SCAMP4, SYTL2, THOC5, VASP
Column: Table_1.docx-7-Gene
Caption: shotgun analysis. A total of 210 proteins were identified as interacting with CD11b ( **Supplementary Table S1**)  Click here for additional data file

Paper: PMC8529007
